Gene lists read by software from the paper's tables and supplementary files (Rummagene). Names were converted to human gene symbols, whatever the organism studied; row order is not kept.

Genes (1657): A1BG, ABCE1, ABCF1, ABCG1, ABHD14B, ABHD17A, ABI1, ABTB1, ACAA2, ACADM, ACADVL, ACAP1, ACAT1, ACAT2, ACD, ACOT13, ACOT7, ACP5, ACTB, ACTL6A, ACTN1, ACTN4, ACTR3, ACYP1, ADA2, ADAM8, ADD3, ADHFE1, ADK, ADRM1, AGFG1, AGK, AHCY, AHNAK, AHSA1, AIF1, AIM2, AK2, AKAP13, AKNA, AKTIP, ALKBH7, ALOX5AP, ALYREF, ANAPC11, ANKRD10, ANKRD12, ANKRD28, ANKRD44, ANLN, ANP32A, ANP32B, ANP32E, ANTXR2, ANXA1, ANXA2, ANXA2R, ANXA5, AP1M1, AP2S1, AP3S1, APBB1, APBB1IP, APOBEC3B, APOBEC3H, AQP3, ARHGAP10, ARHGAP15, ARHGAP25, ARHGAP4, ARHGAP45, ARHGEF3, ARID5B, ARL3, ARL4C, ARL6IP5, ARL6IP6, ARLN, ARPC5, ARPC5L, ARRDC3, ARSA, ASAH1, ASF1B, ASPM, ATAD2, ATAD5, ATF7IP2, ATIC, ATM, ATP1B3, ATP2B4, ATP5F1E, ATP5MC1, ATP5MC3, ATP5MF, ATP5PB, ATP5PF, ATP6AP1, ATP6AP2, ATP6V0E1, ATP6V1G1, ATP8B2, ATP8B4, ATRX, AURKA, AURKAIP1, AURKB, B2M, BACC1, BACH2, BAG2, BANF1, BARD1, BATF, BATF3, BAX, BAZ1B, BCAT1, BCCIP, BCL11B, BCL2L12, BCL3, BCL6, BHLHE40, BID, BIN1, BIN2, BIRC3, BIRC5, BLM, BMI1, BOLA3, BRCA1, BRCA2, BRI3, BRI3BP, BRIX1, BRK1, BST2, BTF3, BTG1, BTG2, BTN3A2, BUB1, BUB1B, BUB3, BUD31, BZW1, C12orf75, C1QBP, C1orf162, C20orf204, C9orf40, C9orf78, CACYBP, CALCOCO1, CALCOCO2, CALHM2, CALM3, CALR, CAMK2D, CAPG, CAPN12, CAPN2, CAPRIN1, CARD11, CARD16, CARD8, CARHSP1, CARS1, CASP1, CASP3, CASP4, CASP6, CASP8, CAVIN3, CBFB, CBX1, CBX3, CBX5, CCDC107, CCDC124, CCDC167, CCDC186, CCDC28A, CCDC28B, CCDC34, CCDC50, CCDC69, CCDC86, CCL1, CCL5, CCM2, CCNA2, CCNB1, CCNB2, CCND2, CCND3, CCNDBP1, CCNE1, CCNG2, CCNL1, CCPG1, CCR7, CCS, CCSER2, CCT2, CCT3, CCT4, CCT5, CCT6A, CCT7, CCT8, CD109, CD151, CD200R1, CD27, CD300A, CD37, CD38, CD3D, CD3E, CD3G, CD40LG, CD44, CD46, CD48, CD5, CD52, CD59, CD6, CD63, CD69, CD7, CD74, CD82, CD8A, CD8B, CD96, CD99, CDC14A, CDC20, CDC42EP3, CDC42SE2, CDC45, CDC6, CDCA2, CDCA3, CDCA4, CDCA5, CDCA7, CDCA7L, CDCA8, CDK1, CDK2, CDK2AP1, CDK4, CDK6, CDKN1B, CDKN3, CDT1, CEBPB, CENPA, CENPE, CENPF, CENPH, CENPK, CENPM, CENPN, CENPS, CENPU, CENPW, CENPX, CEP128, CEP15, CEP55, CFAP20, CFL1, CFLAR, CHAF1A, CHAF1B, CHCHD2, CHD4, CHD7, CHEK1, CHMP3, CHST12, CHURC1, CIP2A, CIRBP, CITED2, CKAP2L, CKAP5, CKS1B, CKS2, CLCN3, CLDND1, CLEC2B, CLEC2D, CLK1, CLSPN, CLSTN1, CLSTN3, CLU, CMTM7, CNIH1, CNOT9, COA6, COMMD3, COMMD6, COMMD7, COPS3, COX14, COX17, COX4I1, COX5A, COX5B, COX6A1, COX6C, COX7A2, COX7A2L, COX8A, COXFA4, CPAP, CPM, CPSF6, CRBN, CREBRF, CRLF2, CSE1L, CSF2, CSNK2B, CST7, CSTB, CTNNAL1, CTPS1, CTSA, CTSB, CTSC, CTSD, CTSH, CTSS, CTSW, CUTA, CXCR6, CYBA, CYC1, CYCS, CYFIP2, CYP1B1, CYSTM1, CYTH1, DAZAP1, DAZAP2, DBF4, DBI, DBP, DCTPP1, DDX24, DDX39A, DDX5, DECR1, DEK, DENND2D, DENND4C, DERA, DHFR, DHRS3, DHRS7, DHX15, DHX9, DIAPH3, DKC1, DLD, DLGAP5, DNAJA1, DNAJA3, DNAJB9, DNAJC1, DNAJC15, DNAJC4, DNAJC9, DNM1L, DNMT1, DNPH1, DOK2, DONSON, DPM2, DPP3, DPP7, DPYD, DRG1, DSCC1, DSN1, DTL, DTYMK, DUSP1, DUSP2, DUSP23, DUSP4, DUT, DYNC2I2, E2F1, E2F2, E2F8, EAPP, EBI3, EBNA1BP2, EBP, ECHDC1, ECI1, ECT2, EED, EEF1D, EEF1E1, EEF2, EEIG1, EGLN3, EGR2, EIF1, EIF1AX, EIF2S1, EIF2S2, EIF3E, EIF3F, EIF3G, EIF3I, EIF4A1, EIF4A2, EIF4A3, EIF4E, EIF4E3, EIF4EBP1, EIF4G1, EIF4G2, EIF4H, EIF5A, EIF5B, ELAPOR1, ELAVL1, ELL2, ELMO1, ELOB, ELOC, ELP5, EMB, EML4, EMP3, ENO1, ENY2, EPB41, EPB41L2, EPC1, ERAL1, ERAP1, ERH, ERN1, ERO1A, ERP29, ERVK3-1, ESCO2, ETFA, ETS2, EVI2A, EVI2B, EVL, EXO1, EXOSC3, EXOSC8, EZH2, F2R, FABP5, FAH, FAM107B, FAM111A, FAM111B, FAM3C, FAM43A, FANCD2, FANCG, FANCI, FARSA, FAU, FBL, FBXO5, FBXW5, FCMR, FDPS, FDX1, FEN1, FGD3, FGFR1, FH, FIBP, FIS1, FKBP11, FKBP3, FKBP8, FLNA, FLOT1, FLT3LG, FNBP1, FOXM1, FOXP1, FSCN1, FTH1, FTL, FUS, FXYD2, FXYD5, FXYD7, FYB1, FYN, GABARAP, GABARAPL1, GABARAPL2, GALT, GAPDH, GAR1, GART, GATA3, GBP1, GBP2, GFI1, GGCT, GGH, GIMAP1, GIMAP4, GIMAP5, GIMAP7, GINS2, GINS4, GLA, GLCCI1, GLG1, GLIPR1, GLIPR2, GLMP, GMFG, GMNN, GMPR2, GMPS, GNA15, GNB1, GNG4, GNG5, GNLY, GOLGA7, GOLIM4, GOT2, GPI, GPN3, GPR155, GPR171, GPR183, GPR65, GPSM3, GPX4, GRAMD1B, GRAP2, GRB2, GRK2, GRK3, GRSF1, GSPT1, GSS, GSTK1, GSTM1, GSTO1, GSTP1, GTF2I, GTF3A, GTPBP4, GTSE1, GZMA, GZMB, GZMM, H1-10, H1-3, H1-5, H2AC11, H2AC12, H2AC13, H2AC16, H2AC20, H2AC25, H2AX, H2AZ1, H2AZ2, H3C10, H3C2, H3C3, H3C4, H3C7, H3C8, H4C3, HACD3, HACD4, HADH, HAT1, HAUS1, HAVCR2, HBP1, HBS1L, HCFC1R1, HCST, HDAC1, HDAC2, HDAC7, HDGF, HELLS, HERPUD2, HEXA, HIGD2A, HIKESHI, HINT1, HINT2, HIRIP3, HJURP, HLA-A, HLA-C, HLA-DPB1, HLA-DQA1, HLA-DQB1, HLA-DRB5, HLA-E, HLA-F, HMGA1, HMGB1, HMGB2, HMGB3, HMGN1, HMGN2, HMMR, HMOX2, HMSD, HNRNPA0, HNRNPA2B1, HNRNPA3, HNRNPAB, HNRNPC, HNRNPD, HNRNPH1, HNRNPH2, HNRNPH3, HNRNPK, HNRNPL, HNRNPM, HNRNPR, HNRNPU, HOPX, HPF1, HPGD, HPRT1, HRH2, HSBP1, HSD17B10, HSD17B11, HSH2D, HSP90AA1, HSP90AB1, HSPA1A, HSPA4, HSPA5, HSPA8, HSPA9, HSPB1, HSPD1, HSPE1, HSPH1, HTRA2, HUWE1, IARS1, ICAM3, ID2, ID3, IDH2, IDS, IER2, IER3, IFITM1, IFITM2, IFITM3, IFNG, IFT25, IGBP1, IL10RA, IL12RB1, IL12RB2, IL16, IL17RA, IL2RA, IL32, IL4R, IL7R, IL9R, ILF2, ILF3, IMPDH2, INPP4B, INPP5K, INSIG1, IPO5, IRF1, IRF9, ISG20, ISOC2, ITGA4, ITGAE, ITGB1, ITGB2, ITGB3BP, ITGB7, ITK, ITM2A, ITM2B, ITM2C, ITPR1, JAKMIP2, JAML, JPT1, JUN, JUNB, KDM7A, KDSR, KHDRBS1, KIF11, KIF15, KIF22, KIF23, KIF2C, KIF4A, KIF5B, KIFC1, KLF2, KLF6, KLRC4, KLRK1, KMT2E, KNL1, KNTC1, KPNA2, KPNB1, KRR1, KRT1, LAG3, LAGE3, LAPTM4B, LAPTM5, LAT, LAX1, LAYN, LBR, LCK, LCP1, LCP2, LDHA, LEF1, LEPROTL1, LFNG, LGALS1, LGALS3, LGALS8, LGALS9, LIG1, LIMA1, LIMD2, LIME1, LMBRD1, LMCD1, LMNB1, LMO4, LNPEP, LPAR6, LPXN, LRP10, LRR1, LRRC59, LRRFIP1, LRRN3, LSM2, LSM3, LSM4, LSM5, LSM6, LSM7, LSR, LTB, LUC7L2, LY9, LY96, LYSMD2, LYST, MACROH2A1, MAD1L1, MAD2L1, MAD2L2, MAF, MAGOH, MAGOHB, MAL, MAN1A2, MAN2B1, MANF, MAP1LC3B, MAP3K20, MAP4K1, MARCHF2, MASTL, MAT2A, MAT2B, MBD2, MBP, MCM10, MCM2, MCM3, MCM4, MCM5, MCM6, MCM7, MCMBP, MCUR1, MEA1, MED15, MED30, MEI1, MELK, METTL23, MFNG, MFSD1, MGAT1, MGAT4A, MIF, MIS18A, MKI67, MKRN1, MLH1, MMP24OS, MMP25, MMS22L, MND1, MOB3A, MOSPD3, MPDU1, MPHOSPH8, MPP1, MPRIP, MRFAP1, MRFAP1L1, MRPL11, MRPL12, MRPL13, MRPL16, MRPL18, MRPL20, MRPL22, MRPL23, MRPL27, MRPL37, MRPL4, MRPL41, MRPL51, MRPL52, MRPL57, MRPS15, MRPS7, MRTO4, MSH2, MSH6, MT-ATP6, MT-CO2, MT-CO3, MT-CYB, MT-ND1, MT-ND2, MT-ND4, MT-ND5, MT-ND6, MT1E, MT1F, MT1G, MT2A, MTDH, MTERF4, MTF2, MTFP1, MTFR2, MTHFD1, MTHFD2, MTSS1, MXD4, MXI1, MYB, MYBL2, MYCBP, MYH10, MYL12A, MYL12B, MYL6B, MYO1F, MZT1, N4BP2L2, NAAA, NABP2, NACA, NAE1, NAP1L1, NAPA, NASP, NCAPD2, NCAPD3, NCAPG, NCAPG2, NCAPH, NCAPH2, NCF1, NDC80, NDFIP2, NDUFA2, NDUFA6, NDUFAB1, NDUFAF8, NDUFB3, NDUFB4, NDUFB6, NDUFB9, NDUFS5, NDUFS6, NDUFS8, NDUFV1, NDUFV2, NEIL3, NEK1, NELL2, NEU1, NF1, NFE2L3, NFKB2, NFKBIA, NFKBIZ, NHP2, NINJ1, NKG7, NLRC3, NLRP1, NME1, NME3, NMRK1, NMT2, NOLC1, NONO, NOP14, NOP56, NOSIP, NPC2, NPM1, NPM3, NQO1, NSD2, NSF, NSMCE1, NUCB1, NUCB2, NUCKS1, NUCLEOLIN, NUDC, NUDCD2, NUDT1, NUDT21, NUF2, NUP107, NUP37, NUP62, NUSAP1, NUTF2, NXT1, OASL, OGDH, OIP5, OLA1, OPTN, ORAI1, ORAI2, ORC1, ORC6, OS9, OST4, OSTF1, OXCT1, P2RX4, P2RX5, P2RY8, PA2G4, PACS1, PAICS, PARK7, PARP8, PARVG, PASK, PAXX, PBXIP1, PCED1B, PCLAF, PCNA, PCNX1, PCSK7, PDAP1, PDCD4, PDE4DIP, PDE7B, PDLIM2, PDXP, PEPD, PFDN2, PFDN5, PFDN6, PFN1, PGAM1, PGAP6, PGD, PGK1, PGP, PHACTR2, PHB1, PHC3, PHF11, PHF19, PHF6, PHTF2, PHYKPL, PI16, PIGX, PIK3IP1, PKM, PKMYT1, PLAAT4, PLD3, PLEK, PLEKHF1, PLEKHO1, PLK1, PLP2, PLSCR1, PMAIP1, PNRC1, POC1A, POLA1, POLA2, POLB, POLD1, POLD2, POLD3, POLD4, POLE2, POLE3, POLR1D, POLR1F, POLR2D, POLR2E, POLR2H, POLR2K, POLR2L, POLR3K, POMP, POP7, POU2AF1, PPA1, PPDPF, PPFIBP1, PPIA, PPIF, PPIH, PPIL1, PPM1G, PPM1K, PPP1R14B, PPP1R15A, PPP1R18, PRC1, PRDX1, PRDX2, PRDX3, PRDX6, PRELID1, PREX1, PRIM1, PRIM2, PRKACB, PRKDC, PRKX, PRMT1, PRMT2, PRNP, PRPF40A, PRPF6, PRRC2A, PRRC2B, PSAP, PSAT1, PSMA1, PSMA2, PSMA3, PSMA4, PSMA5, PSMA6, PSMA7, PSMB1, PSMB2, PSMB3, PSMB5, PSMB6, PSMB7, PSMC1, PSMC2, PSMC3, PSMC5, PSMD1, PSMD11, PSMD14, PSMD2, PSMD3, PSMD4, PSMD7, PSME2, PSMG1, PTBP1, PTGDR2, PTGES3, PTGIR, PTMA, PTP4A2, PTPN22, PTPN7, PTPRC, PTPRCAP, PTPRN2, PTTG1, PTTG1IP, PXMP2, PXN, PYCARD, PYHIN1, R3HDM4, RAB8A, RABAC1, RABGAP1L, RAC1, RACGAP1, RAD21, RAD23A, RAD51, RAD51AP1, RAD51C, RAMP1, RAN, RANBP1, RAP1A, RARA, RASAL3, RASGRP2, RBBP4, RBBP7, RBBP8, RBL2, RBM17, RBM3, RBM8A, RCAN3, RCBTB2, RCC2, RDH10, RDX, RENBP, RESF1, RFC1, RFC2, RFC3, RFC4, RFC5, RFTN1, RGCC, RGL4, RGS10, RGS9, RHOC, RHOF, RHOH, RIF1, RILPL2, RIOK3, RIPOR2, RMI1, RMI2, RNASEH2A, RNASEH2B, RNASET2, RNF125, RNF149, RNF166, RNPEPL1, RNPS1, RPA1, RPA2, RPA3, RPL10, RPL11, RPL12, RPL13, RPL13A, RPL14, RPL17, RPL18, RPL19, RPL21, RPL22L1, RPL26, RPL26L1, RPL28, RPL29, RPL30, RPL34, RPL35A, RPL36AL, RPL37, RPL39, RPL41, RPL5, RPL6, RPLP1, RPS10, RPS11, RPS12, RPS14, RPS15A, RPS17, RPS19, RPS2, RPS25, RPS26, RPS27, RPS27A, RPS27L, RPS28, RPS29, RPS3, RPS4X, RPS4Y1, RPS6KA5, RPS7, RPS8, RRAS, RRM1, RRM2, RRP7A, RSRC1, RSRP1, RTCB, RTKN2, RUVBL2, S100A10, S100A11, S100A4, S100A6, S1PR4, SAC3D1, SAE1, SAMD1, SAMD3, SAMHD1, SARAF, SARNP, SAT1, SAT2, SCAND1, SCCPDH, SCPEP1, SDC4, SDCBP, SDF2L1, SEC11C, SEC13, SECTM1, SEL1L3, SELENOH, SELENOK, SELENOW, SELL, SELPLG, SEM1, SENP7, SEPHS2, SEPTIN11, SEPTIN9, SERBP1, SERINC1, SERINC5, SERP1, SERPINB1, SERPINB6, SESN1, SESN3, SET, SF3A3, SF3B2, SF3B4, SFPQ, SFXN2, SGMS1, SGO1, SGO2, SH2D2A, SH3BGRL, SH3BGRL3, SH3KBP1, SHCBP1, SHF, SHISA5, SHMT2, SIGIRR, SINHCAF, SIRPG, SIT1, SIVA1, SKA2, SKA3, SKAP1, SLBP, SLC1A5, SLC25A5, SLC25A6, SLC27A2, SLC2A3, SLC35D2, SLC38A1, SLC3A2, SLC4A7, SLC66A3, SLC7A5, SLC9A9, SLFN5, SLIRP, SMAP2, SMARCA2, SMARCA4, SMARCA5, SMARCB1, SMARCC1, SMARCE1, SMC1A, SMC2, SMC3, SMC4, SMDT1, SMIM29, SMIM3, SMS, SNED1, SNF8, SNRNP25, SNRNP40, SNRNP70, SNRPA, SNRPA1, SNRPB, SNRPC, SNRPD1, SNRPD2, SNRPE, SNRPF, SNRPG, SNX10, SNX3, SORL1, SOS1, SOX4, SPAG5, SPC25, SPDL1, SPOCK2, SPSB3, SPTBN1, SQLE, SQOR, SQSTM1, SRD5A3, SRI, SRM, SRP9, SRPK1, SRRT, SRSF1, SRSF10, SRSF2, SRSF3, SRSF4, SRSF5, SRSF7, SRSF9, SSBP2, SSBP3, SSR2, SSR3, SSR4, SSRP1, ST6GALNAC6, STAP1, STAT1, STAT5A, STIL, STIP1, STK10, STK17B, STK26, STK32C, STK38, STK39, STK4, STMN1, STOM, STOML2, SUB1, SUN2, SUPT16H, SUPT4H1, SURF1, SUSD3, SUZ12, SVIP, SYF2, SYNCRIP, SYNE1, SYNE2, SYNRG, SYTL1, SYTL2, SZRD1, TAB2, TACC1, TACC3, TAGAP, TAGLN2, TALDO1, TANK, TAPBP, TAX1BP1, TBC1D10C, TBCB, TBCC, TC2N, TCERG1, TCF19, TCP1, TCP11L2, TENT5C, TEX30, TFAM, TFDP1, TFRC, TGFB1, TGFBR3, THEMIS, THOC7, THOP1, THRAP3, TIFA, TIGIT, TIMCC, TIMELESS, TIMM10, TIMM23, TIMM8B, TIMP1, TINF2, TIPE2, TIPIN, TK1, TLE5, TM9SF2, TMBIM4, TMC6, TMC8, TMEM106C, TMEM123, TMEM160, TMEM18, TMEM219, TMEM238, TMEM35B, TMEM59, TMEM60, TMEM9B, TMPO, TMSB10, TMSB4X, TNFAIP8, TNFRSF11A, TNFRSF14, TNFRSF18, TNFRSF1B, TNFRSF4, TNFSF10, TNFSF12, TNFSF14, TNFSF8, TNIK, TNKS2, TNRC6B, TOB1, TOMM20, TOMM22, TOMM40, TOMM5, TOMM6, TOMM7, TOP1, TOP2A, TOP2B, TOPBP1, TPGS1, TPGS2, TPI1, TPM3, TPM4, TPP1, TPRG1, TPRKB, TPST2, TPT1, TPX2, TRA2B, TRABD2A, TRAF1, TRAF3IP3, TRAF4, TRAF5, TRAM1, TRANK1, TRAP1, TRAPPC1, TRAPPC5, TRAPPC6A, TRIB1, TRIM22, TRIM28, TRIM69, TRMT112, TRPV2, TSPAN14, TSPAN32, TSPAN5, TSPO, TST, TSTD1, TTC7A, TTF2, TTK, TUBA1B, TUBA1C, TUBB, TUBB4B, TUBB6, TUBG1, TUFM, TXN, TXNDC17, TXNIP, TXNRD1, TYMP, TYMS, TZMP1, U2AF1L4, UBA2, UBB, UBC, UBE2C, UBE2E3, UBE2G1, UBE2H, UBE2I, UBE2J1, UBE2L3, UBE2M, UBE2N, UBE2S, UBE2T, UBXN1, UBXN11, UCHL5, UCK2, UCP2, UFD1, UHRF1, UNC119, UNG, UQCC2, UQCRB, UQCRC1, UQCRH, UQCRQ, USP1, USP14, USP3, USP9Y, UTP11, VAMP2, VAMP5, VAMP8, VASP, VBP1, VCP, VDAC1, VDAC3, VDR, VEGFB, VOPP1, VPS13C, VPS28, VRK1, WARS1, WDHD1, WDR1, WDR18, WDR54, WDR76, XBP1, XCL1, XPO1, XRCC5, XRCC6, XRN1, XTBD1, YBX1, YEATS4, YIF1B, YPEL2, YPEL3, YPEL5, YWHAE, YWHAH, YWHAQ, YWHAZ, ZBED2, ZBTB20, ZBTB38, ZBTB7A, ZEB1, ZFP36, ZFP36L2, ZMAT3, ZNF277, ZNF394, ZNF655, ZNF706, ZNRF1, ZWINT, ZYX
Column: 12967_2026_7701_MOESM4_ESM.xlsx-DEG_batch3-Column1

Genes (13): AARD, ADAM8, ASB2, CCL3, CCR7, CD28, DAPL1, KRT86, MKI67, NKG7, PDCD1, TOP2A, XCL1
Column: 12967_2026_7701_MOESM6_ESM.xlsx-Hoja1-Unnamed_1

Genes (13): ACADVL, ANXA1, BIRC3, CCR7, CD40LG, CD7, GZMB, GZMH, LAG3, MKI67, SELL, TNFRSF9, TOP2A
Column: 12967_2026_7701_MOESM6_ESM.xlsx-Hoja1-Unnamed_2

Genes (15): ACKR3, ALPL, ANXA2, CCL4, CCL5, GALNT2, GZMA, HAVCR2, JUNB, LEF1, NRN1, RGS16, STMN1, TNFRSF4, TYMS
Column: 12967_2026_7701_MOESM6_ESM.xlsx-Hoja1-Unnamed_3

Genes (16): ADAM7, ANTXR2, ANXA4, CCL3, CD74, CTSW, DUT, GZMK, KLF2, KLRG1, SELL, STMN1, TCF7, TIGIT, TNFRSF9, TYMS
Column: 12967_2026_7701_MOESM6_ESM.xlsx-Hoja1-Unnamed_4

Genes (15): ACP5, ADCY6, ARL4C, ATP5IF1, BTG1, CCL5, CD74, CDK1, CTLA4, GGT1, IL7R, ISG15, PRF1, RGS16, TIGIT
Column: 12967_2026_7701_MOESM6_ESM.xlsx-Hoja1-Unnamed_5

Genes (11): ADGRG1, ATR, BATF3, CCNB1, CD244, CTLA4, CXCR3, DAPL1, LEF1, MT1A, PTPRC
Column: 12967_2026_7701_MOESM6_ESM.xlsx-Hoja1-Unnamed_6

Genes (13): AFP, BAALC, BCL2, BHLHE40, CCL4, CCNB2, CD160, CSF2RB, KIR3DL1, KLRG1, LAYN, LTB, TNFRSF4
Column: 12967_2026_7701_MOESM6_ESM.xlsx-Hoja1-Unnamed_7

Genes (13): AHR, BASP1, BIRC5, BTLA, CD27, CRTAM, CX3CR1, CXCR3, ENTPD1, GZMB, ICOS, RPL12, TIGIT
Column: 12967_2026_7701_MOESM6_ESM.xlsx-Hoja1-Unnamed_8

Genes (14): ALCAM, BCL6, BRCA1, CCL4, CD27, CD28, CTLA4, CXCR4, ITGB7, KLRC1, PDCD1, RPLP1, SDC4, UBE2C
Column: 12967_2026_7701_MOESM6_ESM.xlsx-Hoja1-Unnamed_9

Genes (12): AHI1, ALOXE3, ANXA2, AURKA, BUB1, C3, ENTPD1, GZMK, NFKBIA, PRF1, RPL36A, XCL1
Column: 12967_2026_7701_MOESM6_ESM.xlsx-Hoja1-Unnamed_10

Genes (13): ANXA3, AURKB, CASP3, CCR7, CD160, CD69, GZMB, IFIT3, IKZF2, ITGAE, LIMD2, TNFRSF4, ZBED2
Column: 12967_2026_7701_MOESM6_ESM.xlsx-Hoja1-Unnamed_11

Genes (11): AOPEP, BCL2A1, CBX1, CCR9, CDC20, EEF1B2, GNLY, ID2, IFNG, LAG3, ZFP36L2
Column: 12967_2026_7701_MOESM6_ESM.xlsx-Hoja1-Unnamed_12

Genes (10): APOBEC2, CCR2, CD248, CD27, CD83, CSF1, GZMM, PCNA, RPS17, SAMSN1
Column: 12967_2026_7701_MOESM6_ESM.xlsx-Hoja1-Unnamed_13

Genes (11): ALOX5AP, ART1, CD244, CENPF, CXCR6, FAM13A, IRF7, IRF8, KLRB1, RGS10, RGS2
Column: 12967_2026_7701_MOESM6_ESM.xlsx-Hoja1-Unnamed_14

Genes (10): ATP5IF1, CD99, CDCA3, DOCK9, IFNG, LTB, RGCC, RPS26, SLA2, TOX
Column: 12967_2026_7701_MOESM6_ESM.xlsx-Hoja1-Unnamed_15

Genes (11): ATP5MF, BCL2, BHLHE40, CD200, DUSP9, EZH2, FASLG, MTSS1, OPN3, TK1, ZBP1
Column: 12967_2026_7701_MOESM6_ESM.xlsx-Hoja1-Unnamed_16

Genes (11): AUH, EOMES, F2RL3, GADD45B, JAML, KLRK1, PLK1, RTP4, SATB1, SOCS2, STMN1
Column: 12967_2026_7701_MOESM6_ESM.xlsx-Hoja1-Unnamed_17

Genes (10): BAAT, E2F1, ESRRB, EVL, GZMA, HOPX, KIR2DL4, RPS27L, TBX21, TNFRSF10A
Column: 12967_2026_7701_MOESM6_ESM.xlsx-Hoja1-Unnamed_18

Genes (8): BCL2L11, CXCR6, EOMES, EVL, GZMB, LITAF, PLXNA4, RGCC
Column: 12967_2026_7701_MOESM6_ESM.xlsx-Hoja1-Unnamed_19

Genes (9): BCL3, FAS, HPCAL1, IFITM3, NRGN, RUNX3, SQLE, TCF7, TXN
Column: 12967_2026_7701_MOESM6_ESM.xlsx-Hoja1-Unnamed_20

Genes (7): BLK, FGF2, HAVCR2, IFNG, IGFBP4, KLRK1, NELL2
Column: 12967_2026_7701_MOESM6_ESM.xlsx-Hoja1-Unnamed_21

Genes (8): BHLHE40, BTK, CLEC2D, FUT4, GOLIM4, HILPDA, IRF4, RPL26
Column: 12967_2026_7701_MOESM6_ESM.xlsx-Hoja1-Unnamed_22

Genes (8): ACP5, CANX, FAM162A, GZMK, ISG20, NR4A2, PLPP1, RPS28
Column: 12967_2026_7701_MOESM6_ESM.xlsx-Hoja1-Unnamed_23

Genes (6): ACTN1, ATP8B4, CCDC28B, HAND1, ITGAX, TNFSF8
Column: 12967_2026_7701_MOESM6_ESM.xlsx-Hoja1-Unnamed_24

Genes (8): CASP3, CCDC93, CCR9, GATA3, HESX1, IL7R, KLRG1, MRPS6
Column: 12967_2026_7701_MOESM6_ESM.xlsx-Hoja1-Unnamed_25

Genes (8): CCR2, CCR6, IER3, LAG3, RHOH, SERPINA3, SMC4, SYTL3
Column: 12967_2026_7701_MOESM6_ESM.xlsx-Hoja1-Unnamed_26

Genes (7): CCRL2, FOXP1, IL2RB, LGALS1, S1PR1, SDF4, SYTL2
Column: 12967_2026_7701_MOESM6_ESM.xlsx-Hoja1-Unnamed_27

Genes (7): CD22, CD9, IL7R, LGALS3, PGLYRP1, RAMP1, TNFRSF9
Column: 12967_2026_7701_MOESM6_ESM.xlsx-Hoja1-Unnamed_28

Genes (7): CD244, IRF4, LITAF, NAP1L1, NR4A1, RAPGEF6, RGS2
Column: 12967_2026_7701_MOESM6_ESM.xlsx-Hoja1-Unnamed_29

Genes (7): CELA1, CENPA, ENTREP3, EVL, GPR65, IRF8, LMNB1
Column: 12967_2026_7701_MOESM6_ESM.xlsx-Hoja1-Unnamed_30

Genes (8): CD7, CELF4, COX17, GRAMD2B, JARID2, LSP1, PRDX6, TNFSF11
Column: 12967_2026_7701_MOESM6_ESM.xlsx-Hoja1-Unnamed_31

Genes (8): CEP250, DUSP4, EMB, ID2, IL7R, IRF8, KAT6A, LXN
Column: 12967_2026_7701_MOESM6_ESM.xlsx-Hoja1-Unnamed_32

Genes (6): CD63, CFH, KLF4, LYN, PLEK, RILPL2
Column: 12967_2026_7701_MOESM6_ESM.xlsx-Hoja1-Unnamed_33

Genes (7): BCL2A1, CFHR2, ENTREP3, LDHA, MPEG1, NRGN, RALA
Column: 12967_2026_7701_MOESM6_ESM.xlsx-Hoja1-Unnamed_34

Genes (7): CISH, IFNAR2, ITM2A, LDHB, NAP1L4, NRP1, SH2D2A
Column: 12967_2026_7701_MOESM6_ESM.xlsx-Hoja1-Unnamed_35

Genes (7): AKAP5, CKMT1B, CTLA4, GBP2, LDHC, PDCD1, RGS10
Column: 12967_2026_7701_MOESM6_ESM.xlsx-Hoja1-Unnamed_36

Genes (7): CLIC4, CNMD, HSP90B1, MPC1, PDE3B, PRDX4, SIDT1
Column: 12967_2026_7701_MOESM6_ESM.xlsx-Hoja1-Unnamed_38

Genes (6): COCH, LPIN1, LTA, MMD, PLAAT4, RHD
Column: 12967_2026_7701_MOESM6_ESM.xlsx-Hoja1-Unnamed_39

Genes (7): CDK6, CORO2B, ID3, IL2RB, IRGM, LY6S, S100A10
Column: 12967_2026_7701_MOESM6_ESM.xlsx-Hoja1-Unnamed_40

Genes (7): CD96, CRYZ, IFNG, LY6E, PYHIN1, S100A4, SELL
Column: 12967_2026_7701_MOESM6_ESM.xlsx-Hoja1-Unnamed_41

Genes (6): CSF1, LEF1, MAP3K8, S100A8, SLC2A8, VGLL4
Column: 12967_2026_7701_MOESM6_ESM.xlsx-Hoja1-Unnamed_42

Genes (6): ARL4C, CARS1, CSRP1, CST7, MAPK12, SIVA1
Column: 12967_2026_7701_MOESM6_ESM.xlsx-Hoja1-Unnamed_43

Genes (6): CTSE, MCM3AP, MMD, SEC14L1, SERPINB6, SNX10
Column: 12967_2026_7701_MOESM6_ESM.xlsx-Hoja1-Unnamed_44

Genes (7): CUBN, GZMB, ITGA1, MCOLN2, RPS17, SNX3, TCF7
Column: 12967_2026_7701_MOESM6_ESM.xlsx-Hoja1-Unnamed_45

Genes (7): CMIP, CXCR2, MYC, NR4A2, PDLIM1, SQLE, UHRF2
Column: 12967_2026_7701_MOESM6_ESM.xlsx-Hoja1-Unnamed_46

Genes (6): CXCR5, ETV1, NANOG, SUZ12, ZFP36L1, ZYX
Column: 12967_2026_7701_MOESM6_ESM.xlsx-Hoja1-Unnamed_47

Genes (6): ASB2, CYTH3, NCOR2, RBPJ, REL, TK1
Column: 12967_2026_7701_MOESM6_ESM.xlsx-Hoja1-Unnamed_48

Genes (6): CD3D, CST3, DDIT4, HMGB1, NR0B1, VPS45
Column: 12967_2026_7701_MOESM6_ESM.xlsx-Hoja1-Unnamed_49

Genes (6): CSGALNACT1, DHRS7B, KLRC1, NR1D2, S100A4, TGIF1
Column: 12967_2026_7701_MOESM6_ESM.xlsx-Hoja1-Unnamed_50

Genes (5): ASS1, DLG3, P2RY14, PRDX6, VAMP8
Column: 12967_2026_7701_MOESM6_ESM.xlsx-Hoja1-Unnamed_51

Genes (6): DOCK7, IMPDH2, KLRK1, PAX6, PTPN22, TPI1
Column: 12967_2026_7701_MOESM6_ESM.xlsx-Hoja1-Unnamed_52

Genes (6): BCL2A1, DPP7, IGSF10, MARCKSL1, PCGF2, USP11
Column: 12967_2026_7701_MOESM6_ESM.xlsx-Hoja1-Unnamed_53

Genes (6): CREBZF, EEA1, ITGA4, PLEKHA5, RAN, SLA
Column: 12967_2026_7701_MOESM6_ESM.xlsx-Hoja1-Unnamed_54

Genes (5): CD48, EFNB3, NRP1, ODC1, PODXL
Column: 12967_2026_7701_MOESM6_ESM.xlsx-Hoja1-Unnamed_55

Genes (5): EGR2, ITGB2, POU5F1, TGFB1, VIM
Column: 12967_2026_7701_MOESM6_ESM.xlsx-Hoja1-Unnamed_56

Genes (5): ELK1, GPR65, IL33R, POU6F1, TNFRSF18
Column: 12967_2026_7701_MOESM6_ESM.xlsx-Hoja1-Unnamed_57

Genes (5): CALR, EOMES, LAT2, REST, S100A6
Column: 12967_2026_7701_MOESM6_ESM.xlsx-Hoja1-Unnamed_59

Genes (5): ERCC5, HNRNPA1, KDM2B, PRDM1, RNF138
Column: 12967_2026_7701_MOESM6_ESM.xlsx-Hoja1-Unnamed_61

Genes (5): CDKN2A, ETV1, ITGB1, RORA, RRAS
Column: 12967_2026_7701_MOESM6_ESM.xlsx-Hoja1-Unnamed_62

Genes (5): ANXA1, FAM171A1, HMGN2, NRP1, SALL4
Column: 12967_2026_7701_MOESM6_ESM.xlsx-Hoja1-Unnamed_63

Genes (5): CAPG, FABP5, ID2, SATB1, SLX9
Column: 12967_2026_7701_MOESM6_ESM.xlsx-Hoja1-Unnamed_64

Genes (5): FASLG, IFRD1, PGK1, SETBP1, TBX21
Column: 12967_2026_7701_MOESM6_ESM.xlsx-Hoja1-Unnamed_65

Genes (5): CYCS, FLT3, S1PR5, SMARCAD1, TUSC3
Column: 12967_2026_7701_MOESM6_ESM.xlsx-Hoja1-Unnamed_68

Genes (5): FSTL1, POLD4, PRF1, SLC16A11, SOX2
Column: 12967_2026_7701_MOESM6_ESM.xlsx-Hoja1-Unnamed_69

Genes (14): CD244, CD27, CD28, CD4, CD40LG, CD69, CD8A, ENTPD1, FAS, IL7R, PTPRC, SELL, TIGIT, TNFRSF9
Column: 12967_2026_7701_MOESM8_ESM.docx-0-Marker

Paper: PMC12892714 (part 2 of 2)
